Paper: PMC11534701
Source: Rummagene, which extracts columns of genes from supplementary tables. Genes are given as human symbols even where the study used another organism, and not in the table's order.

Column: fimmu-15-1430301.nxml-Table_3-Cytokine; fimmu-15-1430301.nxml-Table_5-Cytokine
Genes (6): HR, IL10, IL22, IL4, IL5, IL6
